Gene lists read by software from the paper's tables and supplementary files (Rummagene). Names were converted to human gene symbols, whatever the organism studied; row order is not kept.

Genes (38): TEAD4 TEAD1 TAOK2 NF2 WTIP HIPK2 MOB1A WWTR1 CRB2 DCHS2 CSNK1E LATS1 LIMD1 SAV1 TEAD2 FAT3 CRB1 LLGL2 DCHS1 PTPN14 STK3 AJUBA TAOK1 MOB1B FAT2 SCRIB CRB3 LLGL1 TAOK3 STK4 HMCN1 CSNK1D YAP1 FAT1 WWC1 FAT4 LATS2 TEAD3
Column: elife-75466-supp4.xlsx-Sheet1-Supplemental_File_4
Caption: status (Chakravarthy et al., 2016). Genes included in each pathway analysis are listed in **Supplementary file 4**  Gene lists used for pathway mutational analyses.Lists the genes included in each pathway used in the pathway mutational analyses

Genes (15): CDKN1A CDK2 CDKN2B CDK4 CDKN1B CDKN2A CDK6 E2F3 CCNE1 CCND1 RB1 CCND3 E2F1 CCND2 CDKN2C
Column: elife-75466-supp4.xlsx-Sheet1-Unnamed_1

Genes (6): CHEK2 MDM2 ATM MDM4 RPS6KA3 TP53
Column: elife-75466-supp4.xlsx-Sheet1-Unnamed_2

Paper: PMC8959598
